Paper: PMC7414844
Gene lists read by software from the paper's tables and supplementary files (Rummagene). Names were converted to human gene symbols, whatever the organism studied; row order is not kept.

Column: 41467_2020_17737_MOESM4_ESM.xlsx-Fig_3d-Unnamed_0
Genes (5): C5, C6, C4A, C3, C2
